Gene lists read by software from the paper's tables and supplementary files (Rummagene). Names were converted to human gene symbols, whatever the organism studied; row order is not kept.

Genes (1131): AADAT AARS2 AASS ABAT ABCA9 ABCB10 ABCB6 ABCB7 ABCB8 ABCD1 ABCD2 ABCD3 ABHD10 ABHD11 ACAA1 ACAA2 ACACA ACACB ACAD10 ACAD11 ACAD8 ACAD9 ACADL ACADM ACADS ACADSB ACADVL ACAT1 ACCS ACLY ACO2 ACOD1 ACOT11 ACOT13 ACOT2 ACOT7 ACOT9 ACP6 ACSF2 ACSF3 ACSL1 ACSL6 ACSM1 ACSM2A ACSM2B ACSM3 ACSM4 ACSM5 ACSS1 ACSS3 ADCK1 ADCK2 ADCK5 ADCY10 ADHFE1 AFG1L AFG3L2 AGK AGMAT AGPAT4 AGPAT5 AGXT AGXT2 AHCYL1 AIFM1 AIFM2 AIFM3 AK2 AK3 AK4 AKAP1 AKAP10 AKR1B10 AKR7A2 ALAS1 ALAS2 ALDH18A1 ALDH1B1 ALDH1L1 ALDH1L2 ALDH2 ALDH3A2 ALDH4A1 ALDH5A1 ALDH6A1 ALDH7A1 ALDH9A1 ALKBH1 ALKBH7 AMACR AMT ANGEL2 ANTKMT APEX1 APOO APOOL ARF5 ARG2 ARL2 ARMC10 ARMCX1 ARMCX2 ARMCX3 ARMCX6 ASPNAT ATAD1 ATAD3A ATAD3B ATP23 ATP5F1A ATP5F1B ATP5F1C ATP5F1D ATP5F1E ATP5IF1 ATP5MC1 ATP5MC2 ATP5MC3 ATP5ME ATP5MF ATP5MF-PTCD1 ATP5MG ATP5MJ ATP5MK ATP5PB ATP5PD ATP5PF ATP5PO ATPAF1 ATPAF2 ATPSCKMT AUH AURKAIP1 BAD BAK1 BAX BBC3 BCAT2 BCKDHA BCKDHB BCKDK BCL2 BCL2A1 BCL2L1 BCL2L10 BCL2L11 BCL2L13 BCL2L2 BCO2 BCS1L BDH1 BID BIK BLOC1S1 BNIP3 BNIP3L BOK BOLA1 BOLA3 BPHL C15orf61 C1QBP C2orf69 C5orf63 C6orf136 C8orf82 CA5A CA5B CARS2 CASP3 CASP8 CASP9 CAT CBR3 CBR4 CCDC127 CCDC51 CCDC90B CDK5RAP1 CEP89 CHCHD1 CHCHD10 CHCHD2 CHCHD3 CHCHD4 CHCHD5 CHCHD6 CHCHD7 CHDH CHPT1 CISD1 CISD3 CKMT2 CLPB CLPP CLPX CLYBL CMC1 CMC2 CMC4 CMPK2 COA1 COA3 COA4 COA5 COA6 COA7 COA8 COASY COMT COMTD1 COQ10A COQ10B COQ2 COQ3 COQ4 COQ5 COQ6 COQ7 COQ8A COQ8B COQ9 COX10 COX11 COX14 COX15 COX16 COX17 COX18 COX19 COX20 COX4I1 COX4I2 COX5A COX5B COX6A1 COX6A2 COX6B1 COX6B2 COX6C COX7A1 COX7A2 COX7A2L COX7B COX7B2 COX7C COX8A COX8C COXFA4 COXFA4L3 CPOX CPS1 CPT1A CPT1B CPT1C CPT2 CRAT CRLS1 CROT CRY1 CRYZ CS CSKMT CYB5B CYB5R3 CYC1 CYCS CYP11A1 CYP11B1 CYP11B2 CYP24A1 CYP27A1 CYP27B1 D2HGDH DAP3 DARS2 DBI DBT DCAKD DCXR DDX28 DECR1 DELE1 DGLUCY DGUOK DHODH DHRS1 DHRS2 DHRS4 DHRS7B DHTKD1 DHX30 DIABLO DLAT DLD DLST DMAC1 DMAC2 DMAC2L DMGDH DMPK DNA2 DNAJA3 DNAJC11 DNAJC15 DNAJC19 DNAJC28 DNAJC30 DNAJC4 DNLZ DNM1L DTYMK DUS2 DUT EARS2 ECH1 ECHDC1 ECHDC2 ECHDC3 ECHS1 ECI1 ECI2 ECSIT EFHD1 EHHADH ELAC2 ENDOG EPHX2 ERAL1 ETFA ETFB ETFBKMT ETFDH ETFRF1 ETHE1 EXD2 EXOG FABP1 FAHD1 FAHD2A FAM162A FAM185A FARS2 FASN FASTK FASTKD1 FASTKD2 FASTKD3 FASTKD4 FASTKD5 FBXL4 FDPS FDX1 FDX2 FDXR FECH FH FHIT FIS1 FKBP10 FKBP8 FLAD1 FOXRED1 FPGS FTH1 FTMT FUNDC1 FUNDC2 FXN GADD45GIP1 GARS1 GATB GATC GATD3 GATM GCAT GCDH GCSH GDAP1 GFER GFM1 GFM2 GHITM GLDC GLOD4 GLRX2 GLRX5 GLS GLS2 GLUD1 GLUD2 GLYAT GLYCTK GOLPH3 GOT2 GPAM GPAT2 GPD2 GPT2 GPX1 GPX4 GRHPR GRPEL1 GRPEL2 GRSF1 GSR GSTK1 GSTZ1 GTPBP10 GTPBP3 GTPBP6 GUF1 GUK1 HADH HADHA HADHB HAGH HAO2 HARS2 HCCS HDHD3 HDHD5 HEBP1 HEMK1 HIBADH HIBCH HIGD1A HIGD2A HINT1 HINT2 HINT3 HMGCL HMGCS2 HOGA1 HPDL HSCB HSD17B10 HSD17B4 HSD17B8 HSDL1 HSDL2 HSPA9 HSPD1 HSPE1 HTATIP2 HTD2 HTRA2 IARS2 IBA57 IDE IDH2 IDH3A IDH3B IDH3G IDI1 IFI27 IMMP1L IMMP2L IMMT ISCA1 ISCA2 ISCU ISOC2 IVD KARS1 KGD4 KMO KYAT3 L2HGDH LACTB LACTB2 LAP3 LARS2 LDHAL6B LDHB LDHD LETM1 LETM2 LETMD1 LIAS LIG3 LIPT1 LIPT2 LONP1 LRPPRC LYPLA1 LYPLAL1 LYRM1 LYRM2 LYRM4 LYRM7 LYRM9 MACROD1 MAIP1 MALSU1 MAOA MAOB MARCHF5 MARS2 MAVS MCAT MCCC1 MCCC2 MCCD1 MCEE MCL1 MCRIP2 MCU MCUB MCUR1 MDH2 ME2 ME3 MECR METAP1D METTL15 METTL17 METTL4 METTL5 METTL8 MFF MFN1 MFN2 MGARP MGME1 MGST1 MGST3 MICOS10 MICOS13 MICU1 MICU2 MICU3 MIEF1 MIEF2 MIGA1 MIGA2 MIMS1 MIMS2 MIPEP MISO1 MIX23 MLYCD MMAA MMAB MMADHC MMUT MOCS1 MPC1 MPC1L MPC2 MPST MPV17 MPV17L MPV17L2 MRM1 MRM2 MRM3 MRPL1 MRPL10 MRPL11 MRPL12 MRPL13 MRPL14 MRPL15 MRPL16 MRPL17 MRPL18 MRPL19 MRPL2 MRPL20 MRPL21 MRPL22 MRPL23 MRPL24 MRPL27 MRPL28 MRPL3 MRPL30 MRPL32 MRPL33 MRPL34 MRPL35 MRPL36 MRPL37 MRPL38 MRPL39 MRPL4 MRPL40 MRPL41 MRPL42 MRPL43 MRPL44 MRPL45 MRPL46 MRPL47 MRPL48 MRPL49 MRPL50 MRPL51 MRPL52 MRPL53 MRPL54 MRPL55 MRPL57 MRPL58 MRPL9 MRPS10 MRPS11 MRPS12 MRPS14 MRPS15 MRPS16 MRPS17 MRPS18A MRPS18B MRPS18C MRPS2 MRPS21 MRPS22 MRPS23 MRPS24 MRPS25 MRPS26 MRPS27 MRPS28 MRPS30 MRPS31 MRPS33 MRPS34 MRPS35 MRPS5 MRPS6 MRPS7 MRPS9 MRRF MRS2 MSRA MSRB2 MSRB3 MT-ATP6 MT-ATP8 MT-CO1 MT-CO2 MT-CO3 MT-CYB MT-ND1 MT-ND2 MT-ND3 MT-ND4 MT-ND4L MT-ND5 MT-ND6 MTARC1 MTARC2 MTCH1 MTCH2 MTERF1 MTERF2 MTERF3 MTERF4 MTFMT MTFP1 MTFR1 MTFR1L MTFR2 MTG1 MTG2 MTHFD1L MTHFD2 MTHFD2L MTHFS MTIF2 MTIF3 MTO1 MTPAP MTRES1 MTRF1 MTRF1L MTRFR MTX1 MTX2 MTX3 MUL1 MUTYH MYG1 MYO19 NADK2 NAGS NARS2 NAXD NAXE NBR1 NDUFA1 NDUFA10 NDUFA11 NDUFA12 NDUFA13 NDUFA2 NDUFA3 NDUFA5 NDUFA6 NDUFA7 NDUFA8 NDUFA9 NDUFAB1 NDUFAF1 NDUFAF2 NDUFAF3 NDUFAF4 NDUFAF5 NDUFAF6 NDUFAF7 NDUFAF8 NDUFB1 NDUFB10 NDUFB11 NDUFB2 NDUFB3 NDUFB4 NDUFB5 NDUFB6 NDUFB7 NDUFB8 NDUFB9 NDUFC1 NDUFC2 NDUFS1 NDUFS2 NDUFS3 NDUFS4 NDUFS5 NDUFS6 NDUFS7 NDUFS8 NDUFV1 NDUFV2 NDUFV3 NEU4 NFS1 NFU1 NGRN NIF3L1 NIPSNAP1 NIPSNAP2 NIPSNAP3A NIPSNAP3B NIT1 NIT2 NLN NLRX1 NME3 NME4 NME6 NMNAT3 NNT NOA1 NOCT NRDC NSUN2 NSUN3 NSUN4 NT5DC2 NT5DC3 NT5M NTHL1 NUBPL NUDT13 NUDT19 NUDT2 NUDT5 NUDT6 NUDT8 NUDT9 OAT OCIAD1 OCIAD2 OGDH OGDHL OGG1 OMA1 OPA1 OPA3 OSBPL1A OSGEPL1 OTC OXA1L OXCT1 OXCT2 OXLD1 OXNAD1 OXR1 OXSM PABPC5 PAICS PAM16 PANK2 PARK7 PARL PARS2 PC PCBD2 PCCA PCCB PCK2 PDE12 PDE2A PDF PDHA1 PDHA2 PDHB PDHX PDK1 PDK2 PDK3 PDK4 PDP1 PDP2 PDPR PDSS1 PDSS2 PET100 PET117 PEX11B PGAM5 PGS1 PHB1 PHB2 PHYH PICK1 PIF1 PIGBOS1 PINK1 PISD PITRM1 PLD6 PLGRKT PLPBP PLSCR3 PMAIP1 PMPCA PMPCB PNKD PNPLA8 PNPO PNPT1 POLB POLDIP2 POLG POLG2 POLQ POLRMT PPA2 PPIF PPM1K PPOX PPTC7 PRDX2 PRDX3 PRDX4 PRDX5 PRDX6 PRELID1 PRELID2 PRELID3A PRELID3B PREPL PRIMPOL PRKACA PRKN PRODH PRODH2 PRORP PRSS35 PRXL2A PTCD1 PTCD2 PTCD3 PTGES2 PTGR3 PTPMT1 PTRH1 PTRH2 PUS1 PUSL1 PXMP2 PXMP4 PYCR1 PYCR2 PYURF QDPR QRSL1 QTRT1 RAB24 RAB5IF RARS2 RBFA RCC1L RDH13 RDH14 RECQL4 REXO2 RFK RHOT1 RHOT2 RIDA RMDN1 RMDN3 RMND1 RNASEH1 ROMO1 RPIA RPUSD3 RPUSD4 RSAD1 RTL10 RTN4IP1 SAMM50 SARDH SARS2 SCO1 SCO2 SCP2 SDHA SDHAF1 SDHAF2 SDHAF3 SDHAF4 SDHB SDHC SDHD SDR39U1 SDSL SELENOO SEPTIN4 SERAC1 SERHL2 SETD9 SFXN1 SFXN2 SFXN3 SFXN4 SFXN5 SHMT2 SIRT3 SIRT4 SIRT5 SLC25A1 SLC25A10 SLC25A11 SLC25A12 SLC25A13 SLC25A14 SLC25A15 SLC25A16 SLC25A18 SLC25A19 SLC25A20 SLC25A21 SLC25A22 SLC25A23 SLC25A24 SLC25A25 SLC25A26 SLC25A27 SLC25A28 SLC25A29 SLC25A3 SLC25A30 SLC25A31 SLC25A32 SLC25A33 SLC25A34 SLC25A35 SLC25A36 SLC25A37 SLC25A38 SLC25A39 SLC25A4 SLC25A40 SLC25A41 SLC25A42 SLC25A43 SLC25A44 SLC25A45 SLC25A46 SLC25A47 SLC25A48 SLC25A5 SLC25A51 SLC25A52 SLC25A53 SLC25A6 SLC30A9 SLC8B1 SLIRP SMDT1 SMIM20 SMIM8 SNAP29 SND1 SOD1 SOD2 SPATA19 SPATA20 SPG7 SPHK2 SPHKAP SPIRE1 SPR SPRYD4 SPTLC2 SQOR SSBP1 STAR STARD7 STOM STOML2 STX17 STYXL1 SUCLA2 SUCLG1 SUCLG2 SUGCT SUOX SUPV3L1 SURF1 SYNJ2BP TACO1 TAFAZZIN TAMM41 TARS2 TCAIM TDRKH TEFM TFAM TFB1M TFB2M THEM4 THEM5 THG1L THNSL1 TIMCC TIMM10 TIMM10B TIMM13 TIMM17A TIMM17B TIMM21 TIMM22 TIMM23 TIMM29 TIMM44 TIMM50 TIMM8A TIMM8B TIMM9 TIMMDC1 TK2 TMEM11 TMEM126A TMEM126B TMEM143 TMEM14C TMEM177 TMEM186 TMEM205 TMEM65 TMEM70 TMLHE TOMM20 TOMM20L TOMM22 TOMM34 TOMM40 TOMM40L TOMM5 TOMM6 TOMM7 TOMM70 TOP1MT TOP3A TRAP1 TRIAP1 TRIT1 TRMT1 TRMT10C TRMT2B TRMT5 TRMT61B TRMU TRNT1 TRUB2 TSFM TSPO TST TSTD1 TTC19 TUFM TWNK TXN2 TXNRD1 TXNRD2 UCP1 UCP2 UCP3 UNG UQCC1 UQCC2 UQCC3 UQCC4 UQCR10 UQCR11 UQCRB UQCRC1 UQCRC2 UQCRFS1 UQCRH UQCRQ USP30 VARS2 VDAC1 VDAC2 VDAC3 VPS13D VWA8 WARS2 XPNPEP3 YARS2 YBEY YME1L1 YRDC
Column: 41422_2024_1061_MOESM7_ESM.xlsx-TP_protein-Gene_symbol

Genes (2393): AATF ABCA1 ABCB1 ABCB11 ABCB4 ABCC1 ABCC2 ABCC3 ABCC8 ABCC9 ABHD14A ABHD5 ABI1 ABI2 ABL1 ABL2 ABLIM1 ABRA ABT1 ACAN ACER1 ACHE ACIN1 ACO1 ACOT1 ACOT7 ACRV1 ACSS2 ACTB ACTG1 ACTL6A ACTL6B ACTL7A ACTL7B ACTN1 ACTN2 ACTN4 ACTR10 ACTR3 ACVR1 ACY3 ADA ADAM10 ADAM17 ADAM28 ADAM7 ADAM8 ADAM9 ADAMTS1 ADAMTS13 ADAMTS14 ADAMTS2 ADAMTS7 ADCY2 ADCY4 ADCY5 ADD1 ADD3 ADGRE1 ADIPOQ ADK ADRB2 AEBP2 AFDN AFF4 AFMID AFP AGFG1 AGPAT2 AGRN AGT AGTPBP1 AGTRAP AHCTF1 AHCY AHR AIF1 AIPL1 AIRE AJUBA AKAP3 AKAP4 AKAP7 AKAP8 AKAP9 AKR1A1 AKT1 AKT1S1 AKT2 ALB ALCAM ALDH9A1 ALOX5 ALPK3 ALS2CL AMH AMN AMOT AMOTL1 AMPH ANAPC1 ANGPTL4 ANGPTL6 ANK3 ANKFY1 ANKH ANKRD1 ANKRD2 ANKRD23 ANKS4B ANP32B ANP32E ANXA1 ANXA2 ANXA6 ANXA7 AP1G1 AP2A1 AP2A2 AP4B1 APAF1 APBB1 APBB2 APC API5 APOA1 APOB APP AQP12A AQP12B AQP2 AQP3 AQP5 AR ARAP3 ARF1 ARF3 ARF4 ARF6 ARHGAP1 ARHGAP31 ARHGAP32 ARHGAP33 ARHGAP35 ARHGAP6 ARHGDIA ARHGEF2 ARID1A ARID3A ARL4D ARL6 ARL6IP1 ARNT ARPC2 ARPC3 ARPC5 ARR3 ARSA ART5 ARTN ARVCF ASCL1 ASCL3 ASF1B ASIC1 ASIC2 ASIC3 ASPN ASPSCR1 ASZ1 ATE1 ATF1 ATF4 ATF5 ATF7IP ATG16L1 ATG5 ATG9A ATG9B ATM ATN1 ATP1A2 ATP1A3 ATP1B1 ATP1B2 ATP1B3 ATP1B4 ATP2A1 ATP2A2 ATP2A3 ATP2B2 ATP6V0A1 ATP6V0A2 ATP6V0A4 ATP6V0B ATP6V1B1 ATP6V1G1 ATP6V1G2 ATP7A ATP7B ATP8B3 ATRX ATXN1 ATXN2 ATXN7 AURKC AWAT2 AXIN1 AZI2 B3GALT1 B3GALT6 B4GALT1 BAALC BACE1 BACH1 BACH2 BAG1 BANP BARD1 BARX2 BAZ1A BAZ1B BBS4 BCAM BCAP31 BCAR1 BCAT1 BCHE BCL10 BCL11A BCL11B BCL6 BCL6B BDNF BECN1 BET1 BET1L BEX1 BEX3 BHLHA15 BHLHE40 BICD2 BIRC5 BLM BLMH BLOC1S1 BLOC1S2 BLOC1S3 BLOC1S6 BLZF1 BMAL1 BMF BMI1 BMP2 BMP2K BMP7 BMPER BMPR2 BNC2 BOP1 BPI BRAF BRCA1 BRCA2 BRD2 BRD4 BRDT BRWD1 BSN BSND BTD BTK BTLA BUB1 BUB1B C1QL1 C1QTNF1 C1QTNF2 C1QTNF7 C1RL CA8 CABYR CACNA1A CACNA1B CACNA1C CACNA1G CACNA1S CACNA2D2 CACYBP CADM1 CADM3 CADPS CADPS2 CALB1 CALB2 CALCA CALCOCO1 CALCR CALD1 CALML5 CALR CAMK1G CAMK4 CAND2 CANX CAP1 CAPZB CARD11 CASC3 CASK CASP1 CASP2 CASP3 CASP9 CATSPER1 CATSPER2 CAV1 CAV2 CAV3 CAVIN1 CBFB CBX1 CBX2 CBX3 CBX5 CBX8 CBY2 CCHCR1 CCK CCN2 CCN5 CCNA2 CCNB1 CCND1 CCNH CCNT1 CCT2 CCT3 CCT4 CCT5 CCT6A CCT7 CD19 CD1D CD200R1 CD22 CD244 CD247 CD248 CD276 CD28 CD2AP CD300A CD34 CD3D CD3E CD3G CD4 CD40 CD44 CD47 CD5 CD59 CD63 CD69 CD74 CD79A CD79B CD86 CD8A CD8B CD93 CDC16 CDC25C CDC37L1 CDC42EP1 CDC42EP4 CDC42EP5 CDC6 CDCA4 CDCA5 CDH1 CDH11 CDH13 CDH2 CDH23 CDH3 CDH5 CDH6 CDHR1 CDK11B CDK2 CDK4 CDK5 CDK7 CDK9 CDKN1A CDKN1B CDKN1C CDKN2A CDKN2AIP CDO1 CDR2 CDT1 CDX2 CEACAM21 CEBPA CEBPB CEBPD CEBPG CELF1 CELF2 CENPA CENPE CENPF CENPH CENPK CENPU CEP57 CEPT1 CER1 CERS4 CERS5 CETN1 CETN2 CETN3 CFD CFL1 CFLAR CGN CGNL1 CHD3 CHEK1 CHIC2 CHL1 CHMP5 CHRD CHRNA1 CHRNB1 CHRND CHRNE CHRNG CIAPIN1 CIMAP1A CISH CIT CITED1 CITED2 CITED4 CKAP4 CLASP1 CLASP2 CLCA1 CLCA2 CLCA4 CLDN1 CLDN19 CLDN2 CLDN3 CLDN4 CLDN5 CLDN6 CLDN7 CLDN8 CLEC1B CLEC7A CLIP1 CLIP2 CLK1 CLK2 CLK3 CLK4 CLMN CLN5 CLOCK CLSTN1 CLSTN2 CLSTN3 CNBP CNGA1 CNGA3 CNGB3 CNNM1 CNTF CNTN2 CNTNAP4 COIL COL13A1 COL17A1 COL18A1 COL26A1 COL2A1 COL4A1 COL4A2 COL4A3 COL4A4 COL4A5 COL4A6 COL5A3 COL6A3 COPB1 COPB2 COPE COPS2 COPS3 COPS4 COPS5 COPS6 COPS8 CORO7 CP CPEB2 CPLX1 CPLX3 CPLX4 CPNE6 CR2 CRCP CREB1 CREB3L4 CREBBP CREG1 CREG2 CREM CRIP3 CRIPTO CRMP1 CROCC CROT CRX CRY2 CRYAA CRYAB CSF1R CSK CSPG4 CSRP3 CST6 CTBP2 CTCF CTNNA1 CTNNA2 CTNNA3 CTNND1 CTR9 CTSE CTSS CTTN CUBN CUL1 CUX1 CUX2 CUZD1 CWC27 CXADR CXCL2 CXCL3 CXCR4 CXXC1 CXXC4 CYFIP1 CYGB CYP1A1 CYP2A13 CYP2D6 CYP2E1 CYP3A5 CYP4A11 CYP7A1 CYS1 CYSLTR1 CYTH3 DACH1 DAG1 DAPK1 DAXX DAZ2 DBF4 DBN1 DBNL DCC DCSTAMP DCT DCTN2 DCTN3 DDI2 DDIT3 DDX20 DDX4 DDX56 DEAF1 DEDD DES DGKA DGKB DHX58 DHX9 DIDO1 DLG2 DLG3 DLG4 DLG5 DLGAP1 DLGAP3 DLGAP4 DLL1 DLX1 DLX2 DMAP1 DMBT1 DMD DMKN DNAH8 DNAJB11 DNAJB6 DNAJC1 DNAJC3 DNASE1L3 DNASE2B DNER DNM1 DNMT1 DNMT3A DNMT3B DNMT3L DOCK3 DOK3 DOK7 DOLPP1 DPP4 DPYD DPYSL5 DRAP1 DRC4 DRP2 DSC1 DSC3 DSG1 DSG2 DSTN DTNA DTNB DTNBP1 DUSP16 DUSP19 DUSP9 DVL1 DYNLL2 DYNLT1 DYNLT2 DYRK1A DYSF E2F1 E2F2 E2F4 E2F5 E2F7 E2F8 E4F1 EAF2 EBF1 ECM1 EDA EDAR EDEM1 EDN1 EEA1 EED EEF1A1 EEF1A2 EEF1E1 EFHC1 EFNB1 EFNB2 EFR3A EFTUD2 EGF EGFL7 EGFR EGR2 EHD1 EHD2 EHD3 EHMT2 EIF2AK1 EIF2AK3 EIF2B5 EIF2S1 EIF3L EIF4E EIF4ENIF1 EIF4G1 EIF4G2 EIF5A EIF6 ELAVL1 ELK3 ELOVL2 ELOVL6 EMID1 EMILIN1 EMILIN3 ENAH ENPEP ENPP6 ENTPD1 ENTPD2 ENTPD3 EOMES EP300 EPHB1 EPO EPPIN EPPK1 EQTN ERAP1 ERBB2 ERBB3 ERBIN ERC1 EREG ERN1 ESAM ESPN ESR1 ETS1 ETV3 EVL EWSR1 EXT1 EYA2 EYA3 EZH1 EZH2 EZR FAF1 FANCD2 FAR1 FAR2 FAS FASN FAT1 FBL FBLN1 FBXL12 FBXO10 FBXO15 FBXO5 FBXW2 FBXW7 FCER1A FCER1G FCER2 FCGR1A FCGR2B FEV FEZ1 FFAR4 FGD1 FGD4 FGF1 FGF10 FGF2 FGF22 FGF7 FGFR2 FGFR3 FGFRL1 FHL2 FHL3 FIZ1 FJX1 FKBP15 FKBP3 FKBP4 FKBP9 FKRP FKTN FLG FLI1 FLNB FLOT1 FLOT2 FMNL1 FMR1 FN1 FOLH1 FOS FOXA1 FOXA2 FOXH1 FOXJ1 FOXK2 FOXL2 FOXO1 FOXO3 FRAS1 FRS2 FSCN1 FSCN3 FSTL3 FUS FUT4 FXR1 FZD3 FZD6 GAB1 GABARAP GABARAPL2 GABBR1 GABBR2 GABPA GAD2 GAP43 GAPDHS GAS7 GATA1 GATA3 GATA4 GATA6 GBP4 GCKR GCLC GCLM GCM1 GCM2 GDF11 GEMIN2 GFAP GFRA3 GFRAL GGN GGNBP2 GGT5 GHDC GHR GHRL GINS1 GINS4 GIPC1 GJA1 GJA3 GJB1 GJB2 GJB3 GJB6 GJC1 GJC2 GJC3 GJD3 GJD4 GKAP1 GKN1 GLCCI1 GLCE GLI1 GLI2 GLI3 GLIS1 GLIS3 GLRA1 GMEB1 GMNN GNAI3 GNL3 GNPNAT1 GOLGA1 GOLGA2 GOLGA3 GOLGA4 GOLGA5 GOLGB1 GOPC GORASP1 GOSR1 GOSR2 GP6 GPA33 GPAT4 GPBP1 GPIHBP1 GPLD1 GPNMB GPR156 GPRC5D GPRC6A GPRIN1 GPS1 GRB2 GRHL3 GRIA1 GRID2 GRIN1 GRIN2A GRIN2B GRIP1 GRM1 GRM3 GRM5 GSDMA GSK3B GSN GTF2H1 GZF1 H1-0 H1-7 H1-8 H2AX H2AZ1 H3-3A H6PD HABP4 HAND1 HAND2 HAP1 HAPLN1 HASPIN HCFC1 HCN1 HCRT HDAC1 HDAC2 HDAC5 HDAC6 HDGF HDGFL3 HEBP2 HELLS HELT HEMGN HERPUD1 HES1 HES6 HEXA HEXB HEXIM1 HEY1 HGS HHEX HHIP HIF1A HIP1R HIPK1 HIPK2 HIRA HIVEP1 HIVEP3 HJV HLA-C HLA-DMA HLA-DMB HLA-DQA1 HLA-DQB2 HLA-DRA HM13 HMGA2 HMGB1 HMGB3 HMGCR HMGN5 HNF1A HNF1B HNF4A HNRNPA1 HNRNPC HNRNPDL HNRNPL HOMER1 HOMER2 HOMEZ HOOK1 HOPX HOXA13 HOXA9 HOXC8 HOXD13 HPN HPRT1 HPS3 HPS4 HR HS3ST3B1 HSD17B7 HSF1 HSF2 HSP90B1 HSPA5 HSPB1 HSPB2 HTR3B HTT ICA1 ICAM2 ICAM5 ICE2 ICOS ICOSLG ID2 IER2 IFI30 IFITM3 IFNAR2 IFNG IFRD1 IFT20 IFT57 IFT88 IGF1 IGF2R IGHMBP2 IKBKG IKZF1 IL10 IL12B IL17RB IL2 IL22RA2 IL24 IL27 IL2RA IL2RB IL2RG IL4I1 IL7R ILF2 ILK INCENP INPP5B INSM1 INSR IP6K2 IP6K3 IQGAP1 IREB2 IRS1 ISL1 ITCH ITGA2B ITGA3 ITGA5 ITGA6 ITGA8 ITGAL ITGAM ITGAX ITGB1 ITGB1BP2 ITGB3 ITGB4 ITIH4 ITSN1 JAG1 JAG2 JARID2 JMJD6 JPH1 JPH2 JPH3 JPH4 JRK JSRP1 JUN JUP KAT2A KAT2B KAT5 KAT6A KAT8 KATNA1 KATNB1 KCNE1 KCNH2 KCNJ11 KCNJ8 KCNK1 KCNK2 KCP KEAP1 KHDRBS1 KIF17 KIF1C KIF22 KIF5A KIF5B KIFC3 KIRREL3 KISS1R KIT KITLG KLC1 KLC2 KLC3 KLF15 KLF6 KLF9 KLHDC3 KLRB1 KMT2A KMT5B KMT5C KRT16 KTN1 L1CAM L3MBTL2 LAG3 LAMA1 LAMA2 LAMA3 LAMA4 LAMA5 LAMB1 LAMB2 LAMC1 LAMC2 LAMP1 LAMP2 LAMP3 LASP1 LAT LATS2 LBH LBX1 LCLAT1 LCP1 LCTL LDLR LDLRAP1 LEF1 LEMD3 LEP LGALS1 LGALS3 LGMN LHFPL5 LIMA1 LIMK1 LIMK2 LIMS1 LIMS2 LIN28A LIN7A LIN7B LIN7C LLGL1 LMAN1 LMCD1 LMNA LMNB1 LMNB2 LMO4 LNPEP LNX1 LORICRIN LOX LOXL4 LPIN1 LRBA LRCH4 LRP2 LRP4 LSR LTBP1 LTBP3 LTBP4 LUC7L LUM LUZP1 LYNX1 LYVE1 M6PR MACF1 MACO1 MACROH2A1 MAD2L1 MAF MAFA MAFB MAFK MAGEE1 MALT1 MAML1 MAN1A1 MAN1A2 MAN2A1 MAP1LC3A MAP1S MAP2 MAP2K5 MAP3K12 MAP3K20 MAP7 MAPK1 MAPK14 MAPK3 MAPK6 MAPK8IP1 MAPK8IP2 MAPK8IP3 MAPKAPK2 MAPKAPK5 MAPRE1 MAPT MARCKS MARK2 MAST2 MATN1 MATN2 MATN3 MBD1 MBD2 MBD3 MBD4 MBNL1 MBP MBTPS1 MCF2L MCHR1 MCM2 MCM3AP MCM6 MCM7 MCOLN3 MDM2 ME1 MEA1 MECP2 MED1 MED13L MED16 MED19 MED21 MED24 MED9 MEF2D MEIG1 MEIS1 MEIS2 MELK MESP2 METRN METTL8 MFGE8 MGA MIB1 MIB2 MICALL2 MID1 MID1IP1 MIDN MIOX MITF MKI67 MLF1 MLH1 MLH3 MLPH MLX MLXIP MLXIPL MMEL1 MNS1 MOGAT1 MORC1 MPDZ MRC1 MRE11 MRO MRTFA MRTFB MS4A2 MSH2 MSH4 MSH6 MSI1 MSI2 MSN MSRB1 MST1R MT1E MT3 MTA1 MTA2 MTA3 MTF1 MTMR1 MTMR2 MTMR7 MTSS1 MUC17 MUC2 MUSK MX2 MXI1 MYB MYBBP1A MYC MYCN MYH10 MYH11 MYH14 MYH2 MYH3 MYH6 MYH7 MYH8 MYH9 MYL12B MYO18A MYO1A MYO1C MYO5A MYO6 MYO7A MYOC MYOCD MYOD1 MYOG MYOM1 MYOZ1 MYOZ2 MYOZ3 MYPOP MYRIP NAA10 NAA15 NACA NAGK NAMPT NANOG NANS NASP NAV1 NBN NCAM1 NCAPD2 NCF1 NCF2 NCF4 NCK1 NCK2 NCOA2 NCOA3 NCOA6 NCOR2 NCS1 NDE1 NDEL1 NDN NECAB3 NECAP1 NECAP2 NECTIN1 NECTIN2 NECTIN3 NEDD4 NEDD8 NEFM NEIL1 NEIL2 NEK2 NEK6 NENF NES NEU1 NEURL1 NEUROD1 NEUROG3 NFAM1 NFASC NFAT5 NFATC1 NFATC2 NFATC3 NFE2L2 NFKB1 NFKB2 NFKBIA NFKBIZ NFYA NGFR NGLY1 NHERF1 NHERF2 NHERF4 NID1 NID2 NIF3L1 NISCH NKX2-1 NKX2-2 NKX2-5 NKX6-1 NLGN1 NLGN2 NLK NLRP5 NME1 NMNAT1 NOC3L NOG NOL12 NOL6 NOLC1 NOS2 NOSTRIN NOTCH1 NOTCH2 NPAS1 NPAS3 NPAS4 NPHS2 NPM1 NPM2 NPM3 NPNT NPPA NR0B1 NR1D1 NR1H2 NR1H3 NR1I3 NR2E3 NR2F1 NR2F2 NR3C1 NR4A1 NR4A2 NR5A1 NR6A1 NRAP NRBP1 NRG1 NRIP1 NRIP2 NRSN1 NRSN2 NRXN1 NT5C1B NTAN1 NTF3 NTF4 NTN3 NTN4 NTNG1 NTNG2 NTRK1 NTRK2 NTRK3 NUCKS1 NUCLEOLIN NUFIP1 NUMB NUMBL NUP160 NUP210 NUP50 NUP62 NUP98 NUSAP1 NXF1 NXF2 NXF3 NXN NXT1 OAZ3 OC90 ODF1 ODF4 OLFM1 OLFM3 OLFM4 OLIG2 OMP ONECUT1 ONECUT3 OPHN1 OPN1LW OPN1SW ORC2 OSTM1 OSTN OTOA OTUD7B OVOL1 OVOL2 OXT P2RY13 P3H1 P4HB PACS1 PACSIN1 PACSIN2 PACSIN3 PADI6 PAFAH1B1 PAFAH1B2 PAFAH1B3 PAK1 PALM PALS1 PALS2 PAPOLB PARD3 PARD6A PARD6B PARG PARP2 PARVA PATJ PAWR PAX5 PAX6 PAXIP1 PBRM1 PBX1 PBX2 PBX3 PCDH12 PCDH15 PCDHA2 PCDHGA12 PCDHGB1 PCGF2 PCGF6 PCLO PCNA PCNT PCSK1N PCSK9 PCYT1A PDCD11 PDCD6 PDCD6IP PDGFA PDGFC PDIA3 PDIA4 PDLIM1 PDLIM5 PDLIM7 PDPK1 PDPN PDX1 PEBP1 PECAM1 PELI2 PER1 PER2 PES1 PEX13 PFN1 PHAX PHC2 PHF5A PHOX2A PHOX2B PIAS3 PIAS4 PICALM PIDD1 PIGB PIGF PIGO PIGT PIK3AP1 PIK3CA PIK3R1 PIKFYVE PINX1 PITPNM2 PITX2 PIWIL1 PIWIL2 PKD1 PKD2 PKD2L1 PKN1 PKN2 PKNOX1 PKNOX2 PKP3 PLA2G12A PLA2G1B PLA2G4D PLA2G4E PLA2G4F PLAAT1 PLAGL2 PLAT PLCD1 PLCH2 PLD2 PLEC PLEKHF1 PLIN1 PLIN2 PLIN4 PLP1 PMEL PMFBP1 PML PMS2 PNN PODXL POLA1 POLA2 POLD4 POLK POLR1A POLR1B POLR1D POLR1E POLR1G POLR2C POLR2J POP5 POR PORCN POSTN POU1F1 POU2F1 POU2F2 POU3F1 POU3F2 POU4F1 POU4F2 POU4F3 POU5F1 POU6F1 PPARG PPFIA2 PPM1G PPM1M PPP1CA PPP1R15B PPP1R9A PPP1R9B PPP2CB PPP3CA PPP5C PPT1 PRDX6 PREP PRF1 PRIMA1 PRKAA2 PRKAB1 PRKAG1 PRKAR1A PRKCB PRKCE PRKCI PRKCQ PRKCZ PRKDC PRKG1 PRKN PRM1 PRM2 PRNP PROCR PROK1 PROM1 PROM2 PROX1 PROZ PRP4K PRPH PRSS33 PRX PSD2 PSMB3 PSMB5 PSMD13 PSMG2 PSRC1 PSTPIP1 PSTPIP2 PTBP1 PTBP2 PTGDS PTGER3 PTGES PTGS1 PTGS2 PTH PTK2 PTK6 PTPN12 PTPN13 PTPN18 PTPRC PTPRN2 PTPRZ1 PURA PURB PUS1 PVALB PXK PXN PYCARD RAB10 RAB13 RAB1A RAB27A RAB27B RAB2A RAB34 RAB37 RAB3A RAB3B RAB3C RAB3D RAB4A RAB5A RAB5B RAB5C RAB6A RAB7A RABAC1 RABEP1 RAC1 RAC2 RACK1 RAD18 RAD51 RAD51AP1 RAD54L2 RAD9A RAI1 RALGAPA1 RANBP1 RANBP9 RANGAP1 RANGRF RAPGEF4 RAPSN RARA RARG RASA1 RASGRP3 RAVER2 RB1 RB1CC1 RBBP4 RBBP7 RBFOX2 RBL1 RBL2 RBM19 RBM6 RBM8A RBMXL1 RC3H1 RCAN1 RCL1 RCOR2 RDX REC8 RELA RELN REN RESP18 RETN RETSAT RFC1 RFFL RFXANK RFXAP RGMA RGMB RGN RGR RGS13 RGS14 RGS18 RGS3 RHCG RHEB RHO RHOA RHOB RHOC RIF1 RING1 RIOX1 RIT1 RNF111 RNF128 RNF17 RNF2 RNF31 RNF6 RNF7 ROBO1 ROBO2 ROBO4 RP1 RP9 RPA1 RPGR RPGRIP1 RPL12 RPL23 RPL32 RPL7A RPRM RPS19BP1 RPS3 RPS6 RPS6KA1 RPS6KA2 RPTN RSBN1 RSPO1 RTEL1 RTF1 RTKN2 RTN1 RTN4 RTN4R RUFY1 RUNX1T1 RUNX2 RUNX3 RYBP RYK RYR1 RYR3 S100A1 S100B S100G SAC3D1 SALL1 SAMD4A SAR1A SATB1 SBSN SCAMP1 SCAMP3 SCAP SCARB1 SCEL SCGB3A2 SCNM1 SCRIB SCYL1 SDC1 SDC4 SDCCAG8 SEC22B SEC23A SEC23B SELENOM SELENOP SELL SEMA3C SEMA4F SENP3 SEPSECS SEPTIN2 SEPTIN5 SEPTIN7 SERGEF SERHL2 SERINC1 SERINC3 SERPINF1 SET SETBP1 SETDB1 SFN SGCD SGCG SGCZ SGK3 SH2B2 SH3GL3 SH3RF1 SHANK1 SHH SHISA5 SHROOM2 SHROOM3 SHROOM4 SIK1 SIK2 SIM1 SIM2 SIN3A SIN3B SIPA1 SIRPA SIRPB1 SIRT1 SIRT2 SIX1 SIX3 SKAP2 SKI SKOR1 SKP1 SLBP SLC11A2 SLC12A2 SLC12A5 SLC12A6 SLC15A2 SLC17A5 SLC17A6 SLC17A8 SLC18A3 SLC19A2 SLC22A12 SLC26A5 SLC26A6 SLC2A1 SLC2A2 SLC2A4 SLC2A8 SLC2A9 SLC30A7 SLC34A2 SLC34A3 SLC35A2 SLC36A2 SLC38A1 SLC38A3 SLC39A4 SLC39A5 SLC39A6 SLC43A2 SLC46A2 SLC5A1 SLC6A1 SLC6A18 SLC8A1 SLC9A3 SLC9C1 SLIT1 SLIT2 SLIT3 SMAD1 SMAD2 SMAD3 SMAD4 SMARCA2 SMARCA4 SMARCA5 SMARCAD1 SMC1B SMC3 SMN1 SMO SMPD3 SMPX SMYD1 SNAI1 SNAI2 SNAI3 SNAP23 SNAPIN SNCA SNCG SNIP1 SNRPB SNRPD1 SNRPD3 SNRPN SNTA1 SNTB1 SNTB2 SNX1 SNX17 SNX9 SOAT1 SOD3 SOHLH1 SORBS1 SORBS3 SORT1 SOSTDC1 SOX15 SOX2 SOX4 SOX9 SP1 SP3 SP7 SPACA3 SPAG16 SPAG5 SPAG9 SPAM1 SPAST SPATS2 SPI1 SPIN1 SPIRE1 SPN SPP1 SPRED2 SPRED3 SPTAN1 SPTB SPTBN1 SPTBN4 SPZ1 SRA1 SREBF1 SREBF2 SRF SRFBP1 SRI SRPK2 SRRM1 SRSF1 SRSF10 SRSF2 SSB SSTR1 SSTR2 ST14 ST6GALNAC6 STAG3 STAP2 STAT1 STAT2 STAT3 STAT4 STAT5A STAT5B STAT6 STAU1 STC1 STEAP3 STK11 STK3 STK38L STK39 STK4 STMN1 STMN2 STOML3 STRBP STX4 STX6 STXBP3 STXBP5 SUDS3 SUFU SULT1C3 SUMF1 SUMF2 SUMO1 SUN1 SURF6 SUV39H1 SUV39H2 SUZ12 SV2A SV2B SV2C SWAP70 SYAP1 SYCP1 SYCP3 SYF2 SYK SYN1 SYN2 SYN3 SYNC SYNCRIP SYNDIG1L SYNE1 SYNGAP1 SYNGR2 SYNJ1 SYNPO SYP SYPL1 SYT1 SYT11 SYT13 SYT17 SYT2 SYT4 SYT5 SYT7 SYTL1 SYTL2 SYTL3 SYTL4 TAC1 TACC3 TAF7 TAMALIN TAX1BP3 TBATA TBL1X TBP TBPL1 TBR1 TBX2 TBX6 TC2N TCEA1 TCF12 TCF25 TCF3 TCF4 TCF7L2 TCFL5 TCIRG1 TCL1A TCP1 TDRD1 TDRD6 TEAD1 TEAD2 TEAD4 TECTA TECTB TEKT1 TENM1 TEP1 TESC TESMIN TEX22 TF TFAP2C TFDP1 TFEB TFF3 TFIP11 TFRC TGFB1 TGFB1I1 TGFB2 TGFBI TGM1 TGOLN2 TH THAP12 THBS1 THRAP3 THY1 THYN1 TIA1 TIAL1 TIAM1 TIAM2 TIMELESS TIMP1 TIMP2 TIMP3 TINF2 TIPIN TJP1 TJP2 TLE1 TLE5 TLN1 TLR2 TLR9 TLX2 TLX3 TM2D1 TMEM50A TMOD1 TMPO TMPRSS11E TMPRSS6 TMSB4X TNC TNF TNFAIP3 TNFRSF11B TNFRSF12A TNFRSF13B TNFRSF13C TNFRSF4 TNFSF12 TNIP1 TNIP2 TNK1 TNK2 TNN TNNT2 TNR TNS1 TNXB TOB1 TOP1 TOP2A TOP2B TOP3B TOPBP1 TOPORS TOR1A TOR1AIP1 TOR1AIP2 TOR1B TP53 TP53BP1 TP53INP1 TP63 TP73 TPR TRA2A TRAF6 TRAPPC3 TRAPPC4 TREML1 TRIB3 TRIM10 TRIM11 TRIM13 TRIM16 TRIM21 TRIM23 TRIM24 TRIM25 TRIM26 TRIM27 TRIM28 TRIM29 TRIM3 TRIM32 TRIM33 TRIM35 TRIM36 TRIM54 TRIM6 TRIM7 TRIM8 TRIM9 TRO TRPM4 TRPM6 TRPM7 TRPV2 TRPV4 TRPV5 TRRAP TSGA10 TSHR TSN TSNAX TSNAXIP1 TTF1 TUBB TUBB4A TUBD1 TUBG1 TUBG2 TWF1 TWSG1 TXNDC2 TXNIP TXNRD1 TXNRD3 TYR TYRP1 UACA UBE2A UBE2B UBE2E3 UBE2G2 UBE2J2 UBE3A UBE4B UBQLN4 UBTF UCHL1 UGT1A1 ULK1 UNC50 UNC93B1 USE1 USF2 USH1C USO1 USP14 USP7 USP9X UTRN VAMP2 VAMP5 VAMP7 VANGL2 VAPA VASP VAV2 VAV3 VCAN VCL VCP VEGFA VEGFD VEZF1 VEZT VGLL2 VIM VMA22 VPS11 VPS16 VPS18 VPS26A VPS36 VPS41 VPS4A VRK1 VRK2 VRK3 VSX1 VTI1B VTN VWA1 VWA2 WAC WAS WASF2 WASL WBP11 WBP4 WDFY3 WDR12 WDR33 WHRN WIPF1 WNK1 WNK4 WNT3A WRNIP1 WT1 WTAP WWTR1 XIAP XIRP1 XPA XPC XRCC5 XRCC6 XRN1 YAF2 YBX2 YBX3 YEATS4 YIPF5 YWHAH YY1 ZAP70 ZBTB16 ZBTB20 ZBTB32 ZBTB33 ZC3H8 ZC3HC1 ZCCHC17 ZDHHC3 ZEB1 ZFP36 ZFP36L1 ZFP36L2 ZFP57 ZFPM1 ZFPM2 ZFTRAF1 ZIC2 ZIC4 ZIC5 ZMYND19 ZNF106 ZNF148 ZNF207 ZNF318 ZNF319 ZNF326 ZNF346 ZNF354C ZNF366 ZNF467 ZNF496 ZNF560 ZNF628 ZNF8 ZNF830 ZPR1 ZRSR2 ZSCAN21 ZSWIM1
Column: 41422_2024_1061_MOESM7_ESM.xlsx-FP_protein-Gene_symbol

Genes (478): A2ML1 AARS2 ABCB10 ABCB7 ABHD10 ACAA2 ACAD8 ACAD9 ACADM ACADVL ACAT1 ACO2 ACOT1 ACOT13 ACOT9 ACSF2 ACSF3 AFG3L2 AIFM1 AK3 AK4 AKR1A1 AKR7A2 ALAS1 ALDH1B1 ALDH4A1 ALDH6A1 ALDH7A1 ALG5 AMMECR1 APOO AQR ARG1 ARID2 ARID4B ARPC5L ATAD3A ATG9A ATP2C1 ATP5F1A ATP5F1B ATP5F1C ATP5F1D ATP5IF1 ATP5ME ATP5MF ATP5MG ATP5MK ATP5PB ATP5PD ATP5PF ATP5PO ATPAF1 ATPAF2 AZGP1 BAP1 BCKDHA BCL6 BCS1L BLMH C1QBP C8orf82 CALML5 CARS2 CASP14 CBFB CCDC22 CCDC51 CDK5RAP1 CDSN CEBPD CEP170B CLPP CLPX COQ5 COQ8A COQ9 COX15 COX4I1 COX5A COX5B COX6B1 COX6C COX7A2L COX7C CPS1 CPT2 CRAT CRYZ CS CST6 CSTA CTPS2 CTSD CYC1 CYCS CYP51A1 DAP3 DARS2 DBT DCK DDA1 DDX28 DECR1 DGUOK DHTKD1 DIXDC1 DLAT DLD DMAC2L DNAJA3 DPM1 DSC1 DSG1 DSP DTL ECH1 ECHDC1 ECHS1 ECI1 ECI2 EEF2K EIF2B5 ELL2 ELOC EMC6 ERAL1 ESF1 ETFA ETFB ETFDH ETHE1 EXOC3 EXOC5 EXOSC1 EXOSC4 EXOSC8 FABP1 FABP5 FAHD1 FAHD2A FAM117B FAM162A FARS2 FASTKD2 FASTKD4 FASTKD5 FDX1 FECH FH FRG1 FUS GADD45GIP1 GATB GATD3 GCDH GCSH GFM1 GLS GLUD1 GOT2 GPD2 GPX1 GRPEL1 GRPEL2 GRSF1 GSDMA GSTK1 GTPBP10 GTPBP2 GTPBP3 GUK1 HADH HADHA HADHB HARS2 HDHD3 HEATR5B HERC4 HIBADH HIBCH HINT2 HIRIP3 HLA-A HLTF HMGCL HPDL HSD17B10 HSPA9 HSPD1 HSPE1 HSPG2 IARS2 IBA57 IDH3A IDH3B IDH3G IFIT2 IGHMBP2 IL1RAP IMMT ISCU ITGB5 IVD JMJD1C KGD4 KIF21A KPRP KRT1 KYAT3 L2HGDH LACTB2 LAMB3 LAMC1 LARS2 LETM1 LETMD1 LONP1 LORICRIN LRPPRC LYRM7 LYZ MACROD1 MAIP1 MAK16 MARS2 MCAT MCCC2 MCEE MCU MCUR1 MDH2 ME2 MGME1 MICA MIPEP MIX23 MLYCD MMAB MMUT MON2 MPST MRM3 MRPL1 MRPL12 MRPL14 MRPL17 MRPL19 MRPL21 MRPL28 MRPL37 MRPL38 MRPL39 MRPL40 MRPL43 MRPL44 MRPL45 MRPL46 MRPL49 MRPL50 MRPL53 MRPL58 MRPS15 MRPS22 MRPS23 MRPS27 MRPS28 MRPS30 MRPS31 MRPS33 MRPS34 MRPS35 MRPS6 MRPS7 MRRF MSRB2 MTA1 MTHFD1L MTHFD2 MTIF2 MTO1 MVK MYO1B NADK2 NCAPD2 NDUFA12 NDUFA2 NDUFA7 NDUFA9 NDUFAF1 NDUFAF2 NDUFAF4 NDUFAF5 NDUFAF7 NDUFB10 NDUFB11 NDUFB4 NDUFB5 NDUFB6 NDUFB9 NDUFS1 NDUFS2 NDUFS6 NDUFS7 NDUFS8 NDUFV1 NDUFV2 NFS1 NFU1 NGLY1 NHSL1 NIPSNAP1 NIPSNAP2 NLN NNT NSUN4 NT5DC2 NUDT9 NYNRIN OAT OGDH OXA1L OXCT1 OXSM PAM16 PATJ PCK2 PCM1 PCSK9 PDHA1 PDHB PDHX PDK3 PDP1 PDPR PELO PFDN5 PIP PITRM1 PKP1 PLAUR PLXND1 PMPCA PMPCB PNPLA8 PNPT1 POGLUT3 POLA2 POLDIP2 POLG POLR3B PPA2 PPIF PPOX PPP2R5A PRDX3 PRDX5 PTCD1 PTCD3 PTGES2 PTPMT1 PUM2 PYCR1 QRSL1 QTRT1 RARS2 RBMS1 RBPJ RECK RLIG1 RMND1 RNPC3 RPL34 RPLP2 RPS6KA1 RPS6KB1 RPTOR RTF2 RTN4IP1 S100A7A S100A9 SAP30BP SARS2 SBSN SCD SCO1 SDHA SDHAF2 SDHB SELENOO SERPINB12 SERPINB8 SETD1A SHMT1 SHMT2 SLC25A11 SLC25A12 SLC25A13 SLC25A22 SMAD4 SNAPIN SNRPD3 SOD2 SORD SPG7 SPRR1B SPRR2A SPRYD4 SQOR SQSTM1 SSBP1 STOML2 SUCLA2 SUCLG2 SUPV3L1 SURF1 TACO1 TARBP1 TARS2 TBC1D9B TEFM TERF2IP TEX10 TFAM TFB2M TGFBI TGM3 THBS1 THEM4 THOC7 TIMELESS TIMM44 TIMMDC1 TIMP2 TK2 TMEM223 TMEM38B TMEM65 TNPO3 TOMM20 TOP3A TOR1A TRAF2 TRAP1 TRIM25 TRMT10C TRMT13 TRMU TRNT1 TRUB2 TST TTI2 TUFM TUFT1 TXNRD2 UBXN7 UPF3B UQCC1 UQCC2 UQCRB UQCRC1 UQCRC2 UQCRFS1 UQCRH UQCRQ USP6NL VARS2 VWA8 WARS2 WDR77 WIZ XIAP XPNPEP3 XPO6 YARS2 YBEY YY1AP1 ZNF579
Column: 41422_2024_1061_MOESM7_ESM.xlsx-Rep1_MITO_proteome-Gene_symbol

Paper: PMC11770099 (part 2 of 3)
